Paper: PMC2801520
Gene lists read by software from the paper's tables and supplementary files (Rummagene). Names were converted to human gene symbols, whatever the organism studied; row order is not kept.

Column: 1471-2407-9-434-S3.DOC-0-Gene_symbol_HUGO
Caption: following 5FU-based CRT and 51 genes (58 probe sets) following SCRT (see Additional File **3**)  Additional file 3Details of genes identified in analysis of rectal adenocarcinomas. Details of genes identified in analysis of rectal adenocarcinomas whose expression is consistently and significantly changed after treatment with chemoradiotherapy or radiotherapy. Table S3.1-. List of 86 genes (91 probe sets) whose expression is consistently and significantly changed after treatment with chemoradiotherapy. Table S3.2 -List of 52 genes (58 probe sets) whose expression is consistently and significantly chaged after treatment with short course radiotherapy  Click here for file
Genes (16): BCL10, CDC42SE2, CENPF, CSE1L, KIF15, KLF6, MAP3K20, MCM8, MELK, MIER1, NUF2, PTMA, PTP4A1, SOCS6, SOCS7, TPX2

Column: 1471-2407-9-434-S3.DOC-1-Gene_symbol_HUGO
Genes (14): ADORA2B, ATAD2, ENO2, FUT6, GALNT1, GOLGA1, ITGA6, MRPS26, NOP56, NUP210, PLXNA1, PPTC7, SLC44A1, SLC4A4

Column: 1471-2407-9-434-S3.DOC-2-Gene_symbol_HUGO
Genes (9): EFCAB14, FEM1C, HAUS6, LAS1L, NXPE1, SCYL2, TMED7, TMPRSS2, UBE2J1

Column: 1471-2407-9-434-S3.DOC-3-Gene_Symbol_HUGO
Genes (15): AFG3L2, FKBP14, FKBP7, LIG4, MMP19, NFIB, PAK1, PAPPA, PCSK6, PDE1A, PDXK, PPFIBP2, PRSS16, STOM, SULF2

Column: 1471-2407-9-434-S3.DOC-4-Gene_Symbol_HUGO
Genes (12): ARMCX1, ARMCX2, DSE, GLIPR1, HPCAL1, LRCH2, MOSPD1, NAP1L5, PDPN, PRICKLE2, SIGIRR, SPINT1

Column: 1471-2407-9-434-S5.XLS-Celldeath2177-Unnamed_2
Caption: As we were interested in potential mediators of **5**  Additional file 5Cell death gene list used for supervised gene expression analysis. Xcel file with list of identified 2177 genes involved in the control, regulation and execution of cell death (apoptotic and non-apoptotic forms) that were represented on the HGU133 Plus 2.0 GeneGhip, using databases (GO, Genespring v6.1, RefSeq, EntrezGene) and literature searches (Medline and ISI)  Click here for file
Genes (916): A4GALT, AATF, ABCA1, ABCF1, ABHD16A, ABL1, ACIN1, ACSS1, ADAM10, ADAM17, ADCY1, ADCY5, ADCY7, ADIG, AGPAT1, AGPAT2, AGT, AHR, AHSG, AIF1, AIFM1, AIFM2, AKR7A2, AKT3, AKTIP, ALDH1L1, ALPL, AMIGO2, AMN, ANGPTL4, ANKRD1, ANO9, ANP32B, APAF1, API5, APIP, APLP1, APMAP, APOL3, APP, ARFRP1, ARHGAP10, ARHGDIA, ARL6IP1, ARPP19, ASAH1, ATG12, ATG5, ATOH8, ATP6V1G2, ATRAID, ATXN3, AVEN, AXIN1, AZI2, AZU1, BACE2, BAD, BAG1, BAG2, BAG3, BAG4, BAG5, BAG6, BAX, BBC3, BCAP29, BCAP31, BCL10, BCL2, BCL2A1, BCL2L1, BCL2L10, BCL2L11, BCL2L12, BCL2L13, BCL2L14, BCL2L2, BCL3, BCLAF1, BECN1, BEX3, BEX4, BEX5, BFAR, BID, BIK, BIRC2, BIRC3, BIRC5, BIRC6, BIRC7, BMF, BNIP1, BNIP2, BNIP3, BNIP3L, BNIPL, BOK, BRAF, BRAP, BRI3, BRI3BP, BTG1, BTK, C1QBP, C1QTNF1, C1QTNF2, C1QTNF3, C1QTNF4, C1QTNF5, C1QTNF6, C1QTNF7, C4BPB, C6orf47, CABIN1, CABLES2, CAPN10, CAPN3, CARD10, CARD11, CARD14, CARD18, CARD6, CARD8, CARD9, CASP1, CASP10, CASP12, CASP14, CASP2, CASP3, CASP4, CASP5, CASP6, CASP7, CASP8, CASP8AP2, CASP9, CASQ1, CAST, CBX4, CCAR1, CCNDBP1, CCT5, CD14, CD27, CD274, CD40, CD40LG, CD5L, CD69, CD70, CDAN1, CDK19, CDKN2D, CDSN, CELF2, CEP43, CEP57L1, CFLAR, CHORDC1, CIAPIN1, CIDEA, CIDEB, CIDEC, CIT, CLDN3, CLPTM1L, CLU, CLUL1, COL4A3, COMMD7, COP1, COQ8A, CPNE1, CRADD, CSE1L, CSRNP1, CSRNP3, CST1, CST11, CST2, CST3, CST4, CST5, CST6, CST7, CST8, CST9, CST9L, CSTA, CSTB, CSTL1, CTDNEP1, CTNNB1, CTNNBL1, CTSA, CTSB, CTSC, CTSD, CTSE, CTSF, CTSG, CTSH, CTSK, CTSL, CTSO, CTSS, CTSV, CTSW, CTSZ, CUL1, CUL2, CUL3, CUL4A, CUL4B, CUL5, CXCL1, CXCL2, CXCL3, CXCL8, CYBB, CYCS, CYFIP2, DAD1, DAG1, DAP, DAP3, DAPK1, DAPK2, DAPK3, DAXX, DCC, DDIT4, DDX41, DDX54, DEDD, DEDD2, DESI2, DFFA, DFFB, DHCR24, DIABLO, DIDO1, DKK1, DMBX1, DNAJB13, DNAJC1, DNM2, DOCK1, DPF1, DPF2, DPP7, DUSP15, DUSP22, DUSP5, EAF2, EBAG9, EDA2R, EDAR, EDARADD, EDIL3, EED, EFHC1, EFNA1, EI24, EID1, EIF2AK2, EIF3F, EIF3J, EIF4B, EIF4G2, ELMO2, ELMO3, ELMOD1, ELMOD2, ELMOD3, ELP1, ELP2, EMILIN1, EMP1, EMP2, EMP3, ENC1, EP300, ERAP1, ERCC2, ERN1, ERN2, ESPL1, ETNK1, ETV5, EXOC2, F2RL3, FADD, FAF1, FAF2, FAH, FAIM, FAIM2, FAM162A, FAS, FASLG, FASTK, FASTKD2, FCMR, FEM1B, FIS1, FLACC1, FMNL1, FNDC1, FOSL2, FOXE3, FOXO1, FOXO3, FOXS1, FSD1L, FXR1, GADD45B, GADD45G, GADD45GIP1, GAMT, GANC, GAS2, GDAP2, GDF15, GDNF, GEM, GID8, GNAL, GPANK1, GPR183, GPR37, GPR50, GPR65, GPS2, GRIN3A, GRIPAP1, GULP1, GZMA, GZMB, GZMH, GZMK, GZMM, HAUS1, HCLS1, HDAC1, HDAC3, HDAC7, HIP1R, HIPK2, HLA-DRA, HLA-DRB1, HLA-DRB4, HLA-DRB5, HMGN3, HOMER2, HRG, HRK, HSPA1A, HSPA1B, HSPA1L, HSPA2, HTATIP2, HTRA2, HTT, HUS1B, IAPP, ICAM1, IER3, IFIH1, IFT54, IFT57, IGF1R, IKBKE, IKBKG, IL17A, IL17B, IL17C, IL19, IL1A, IL22, IL22RA1, IL24, IL2RA, IL31RA, ILKAP, ING1, ING2, IRAK1BP1, ITGB3BP, ITGB8, JADE1, JMJD6, JMY, JUN, KCNIP3, KCTD10, KCTD13, KCTD18, KIF20A, KLF11, KRT23, LALBA, LBP, LDOC1, LGALS1, LGALS12, LGALS7, LILRA5, LIMS1, LITAF, LMTK1, LRR1, LRRC15, LTA, LTB, LTBR, LUC7L3, LY86, MAD1L1, MADD, MAEA, MAGED1, MAGEH1, MAGI3, MALT1, MAP2K4, MAP3K1, MAP3K14, MAP3K5, MAP3K6, MAP4K1, MAPK10, MAPK8IP2, MAPK9, MAPT, MCAT, MCL1, MDFI, MDH2, MDM2, MEX3D, MFN2, MIB1, MINDY3, MLLT11, MMD, MMD2, MOAP1, MPC1, MPG, MPO, MPPE1, MRPL52, MRPS30, MSH5, MTCH1, MTFP1, MYBL2, MYC, MYCT1, MYD88, MYO18A, MYO1C, NAE1, NAGLU, NAIP, NANOS2, NANOS3, NCKAP1, NCR3, NDUFA13, NDUFB3, NECTIN2, NELFCD, NEO1, NFKB1, NFKBIA, NFKBIL1, NFRKB, NGF, NGFR, NIF3L1, NKAP, NKIRAS1, NKIRAS2, NLRC4, NLRC5, NLRP1, NLRP10, NLRP11, NLRP12, NLRP13, NLRP14, NLRP2, NLRP3, NLRP4, NLRP5, NLRP6, NLRP7, NLRP8, NME3, NME5, NME6, NOD1, NOD2, NOL3, NR2C2AP, NR3C1, NR4A2, NRG2, NRK, NSMAF, NTF3, NTN1, NTRK1, NUAK1, NUDT2, NUP50, OPTN, OSR2, P2RX1, P2RX2, P3H1, P4HA3, PABPN1, PACRG, PARM1, PARP1, PAWR, PAX3, PAX7, PCBP4, PCSK9, PDCD1, PDCD10, PDCD11, PDCD1LG2, PDCD2, PDCD4, PDCD5, PDCD6, PDCD6IP, PDCD7, PDE1B, PDIA2, PDPK1, PDS5A, PEA15, PEBP4, PEF1, PEG3, PERP, PGK1, PGLS, PGRMC1, PHLDA1, PHLDA2, PIDD1, PIGK, PIK3C2A, PIK3C2B, PIK3C2G, PIK3CG, PIM2, PIP4K2B, PIWIL1, PKN2, PLAGL1, PLCB1, PLCE1, PLEKHG5, PLEKHM1, PMAIP1, PNMA1, POGK, POLD2, POMT1, PPBP, PPIL2, PPM1D, PPM1F, PPP1R13B, PPP1R13L, PPP1R15A, PRDM1, PRDM5, PRDX3, PRF1, PRKCE, PRKCZ, PRKRA, PRL, PROCR, PRODH, PRPF19, PRRC2A, PRSS50, PSMD2, PSMG2, PSPN, PTGES, PTGS1, PTK2B, PTPN13, PTRH1, PTRH2, PTTG1IP, PTX3, PXDN, PYCARD, PYDC1, QSOX2, RAD21, RAF1, RASIP1, RASSF2, RB1CC1, RBSN, RELA, RELT, REN, RFFL, RHOBTB2, RHOT1, RHOT2, RIPK1, RIPK2, RIPK3, RNF130, RNF26, RNF7, ROCK2, RORC, RPL15, RPL23, RPS15A, RPS6KA4, RPS6KA5, RRAGA, RRP1, RSF1, RTEL1, RTN3, RTN4, RTN4R, RYBP, SARNP, SAV1, SCAF11, SCARA3, SCGB3A2, SCN3B, SCRG1, SCT, SDAD1, SEC31A, SEMA4D, SEMA6A, SERPINA1, SERPINA10, SERPINA12, SERPINA2, SERPINA3, SERPINA4, SERPINA5, SERPINA6, SERPINA7, SERPINA9, SERPINB1, SERPINB10, SERPINB11, SERPINB12, SERPINB13, SERPINB2, SERPINB3, SERPINB4, SERPINB5, SERPINB6, SERPINB7, SERPINB8, SERPINB9, SERPINC1, SERPIND1, SERPINE1, SERPINE2, SERPINF1, SERPINF2, SERPING1, SERPINH1, SERPINI1, SERPINI2, SESN1, SETX, SFRP1, SFRP2, SFRP4, SFRP5, SGK1, SGPP1, SH3BGRL3, SH3BP5, SH3GLB1, SH3GLB2, SH3RF1, SHISA5, SHPK, SIAH1, SIAH2, SIRT1, SIVA1, SLC14A1, SLC19A3, SLC25A47, SLC25A51, SLC30A6, SLK, SNCA, SNN, SOCS1, SON, SP3, SP8, SPAG9, SPATA3, SPATA4, SPC24, SPC25, SPHK2, SPIB, SPIN1, SPIN2A, SPINK7, SPP2, SPRR1A, SPTLC1, SRP72, SRPX2, STAG1, STATH, STEAP3, STEAP4, STK17A, STK17B, STK3, STK4, STK40, STMN3, STRADB, STX11, SULF1, SYCP3, SYVN1, TAB1, TAB3, TAF4B, TAF9, TAF9B, TANK, TAX1BP1, TBK1, TBKBP1, TCIM, TDP2, TEP1, TESMIN, TFG, TFPT, TGFB1, THAP1, THAP12, THAP2, THAP3, THG1L, TIA1, TIAL1, TIMM50, TIMP3, TINAGL1, TM2D1, TM2D2, TM2D3, TMBIM6, TMEM120A, TMEM123, TMEM132A, TMX1, TNF, TNFAIP1, TNFAIP2, TNFAIP3, TNFAIP6, TNFAIP8, TNFRSF10A, TNFRSF10B, TNFRSF10C, TNFRSF10D, TNFRSF11A, TNFRSF11B, TNFRSF12A, TNFRSF13B, TNFRSF13C, TNFRSF14, TNFRSF17, TNFRSF18, TNFRSF19, TNFRSF1A, TNFRSF1B, TNFRSF21, TNFRSF25, TNFRSF4, TNFRSF8, TNFRSF9, TNFSF10, TNFSF11, TNFSF12, TNFSF13, TNFSF13B, TNFSF14, TNFSF15, TNFSF18, TNFSF4, TNFSF8, TNFSF9, TNIK, TNIP2, TNKS2, TOMM40, TOP3A, TP53, TP53AIP1, TP53BP2, TP53I11, TP53I3, TP53INP1, TP63, TP73, TPRKB, TPSAB1, TRADD, TRAF1, TRAF2, TRAF3, TRAF3IP3, TRAF4, TRAF5, TRAF6, TRAK2, TRAP1, TRIB1, TRIB2, TRIB3, TRIM35, TRIM45, TRIM69, TRPS1, TRPV1, TTC17, TUBA1C, TUBA4B, TUBB1, TULP3, TXN2, TXNDC11, TXNDC17, TXNDC5, TXNIP, TXNL1, UBA3, UBA7, UBE2K, UBQLN1, UBR2, UCN2, UHRF1, ULBP1, ULBP3, UNC13B, UNC5A, UNC5B, UNC5C, UNC5CL, UNC5D, UPP1, USP2, VARS1, VHL, VMP1, WAPL, WDR45, WDR45B, WDR6, WFDC5, WIPI1, WNT5B, XAF1, XIAP, XRCC4, YARS1, ZC3HC1, ZCCHC2, ZDHHC16, ZFAND5, ZFHX3, ZFP36L1, ZFP36L2, ZFYVE21, ZGPAT, ZMYM4, ZMYND8, ZNF319, ZNF346, ZNF443, ZNF71
